Paper: PMC11446911
Gene lists read by software from the paper's tables and supplementary files (Rummagene). Names were converted to human gene symbols, whatever the organism studied; row order is not kept.

Column: 41467_2024_Article_51604.nxml-Table_1-Gene
Genes (9): ABCG8, ADGRV1, AIPL1, BBS10, CLCN1, FANCF, LOXHD1, PPT1, RDH5

Column: 41467_2024_Article_51604.nxml-Table_2-Gene
Genes (9): AGL, CEP290, CHEK2, GAMT, MME, NPHS1, SLC7A9, SMARCAL1, SPR

Column: 41467_2024_Article_51604.nxml-Table_3-Gene
Genes (20): ALMS1, CHRNE, CLPB, COL4A4, COL7A1, DNAH5, DNAI1, DRAM2, DYSF, F11, FIG4, G6PC1, MARVELD2, PDE6A, PEPD, PEX6, PNP, PNPO, SLC7A9, TECTA
